Paper: PMC9141373
Source: Rummagene, which extracts columns of genes from supplementary tables. Genes are given as human symbols even where the study used another organism, and not in the table's order.

Column: ijms-23-05499.nxml--Gene
Caption: System (C1000 Thermal Cycler, Bio-Rad). All primers used in this study are listed in **Table 1**  Primer sequences used for RT-qPCR experimentsACTBLMNAProgerinK8K18∆Np63K14K1LEF1TCF7TCF7L1TCF7L2
Genes (9): ACTB, KRT1, KRT14, KRT18, LEF1, LMNA, TCF7, TCF7L1, TCF7L2
